Paper: PMC12462385
Source: Rummagene, which extracts columns of genes from supplementary tables. Genes are given as human symbols even where the study used another organism, and not in the table's order.

Column: gaaf046_supplementary_data.pdf-0-Closest_TSS_gene_name
Genes (9): AP2A1, TNRC18, IRF7, CELF5, C19orf25, OXCT1, FAF1, EEF1A2, LIPJ

Column: gaaf046_supplementary_data.pdf-2-MIR128-2
Genes (16): INTU, PPBP, TNRC18, CTNND2, PDE6B, SGMS2, GRAMD2B, TERT, FRMD4B, SFRP2, GPRIN1, OXCT1, HNRNPA2B1, ETF1, BMPR1B, ZNF608

Column: gaaf046_supplementary_data.pdf-3-NEUROD6
Genes (12): LIPJ, IRF7, LMO3, FEZF1, CADPS2, TCERG1L, NTM, ZC3H3, PKP3, RNF148, CRB2, MGST1

Column: gaaf046_supplementary_data.pdf-4-LMO3
Genes (13): LMO3, FBRSL1, ISL2, GJA3, USP50, NALF1, NALCN, TAMALIN, GALNT9, ITGBL1, EML5, CACNA1H, SLC8A3

Column: gaaf046_supplementary_data.pdf-5-Unnamed_0
Genes (6): ACP5, LMTK3, FUZ, AP2A1, PTPRS, EEF1A2

Column: gaaf046_supplementary_data.pdf-6-TSPEAR
Genes (8): CAPN6, LIPJ, EEF1A2, FAF1, RASGRF1, EXD3, C19orf25, FBRSL1

Column: gaaf046_supplementary_data.pdf-8-SNORD18
Genes (8): SIX2, UNC80, VGLL4, RBMS3, CCDC85A, VRK2, GMPPA, FRMD4B

Column: gaaf046_supplementary_data.pdf-9-FRMD4B
Genes (10): CTNND2, SFRP2, PPBP, SGMS2, IRX4, PDE6B, INTU, BMPR1B, TERT, OXCT1

Column: gaaf046_supplementary_data.pdf-10-OXCT1
Genes (6): GPRIN1, ETF1, SLC29A4, TNRC18, ZNF608, GRAMD2B

Column: gaaf046_supplementary_data.pdf-11-HNRNPA2B1
Genes (8): CRB2, RNF148, NEUROD6, CADPS2, DIP2C, KCNT1, FEZF1, ZC3H3

Column: gaaf046_supplementary_data.pdf-12-LINC00200
Genes (8): PKP3, MUC6, NTM, CPT1A, MGST1, TCERG1L, LIPJ, IRF7

Column: gaaf046_supplementary_data.pdf-13-LMO3
Genes (9): LMO3, SLC8A3, NALCN, FBRSL1, NALF1, ITGBL1, TAMALIN, GALNT9, GJA3

Column: gaaf046_supplementary_data.pdf-14-BC044305
Genes (7): CACNA1H, AHNAK2, EML5, USP50, LMF1, GSC, ISL2

Column: gaaf046_supplementary_data.pdf-15-CACNA1H
Genes (9): TBC1D16, SALL3, BAIAP3, RAPGEFL1, GRIN2C, NFATC1, ZNF232, GUCY2D, FSCN2

Column: gaaf046_supplementary_data.pdf-16-MADCAM1
Genes (5): C19orf25, NFIC, ACP5, PTPRS, CELF5

Column: gaaf046_supplementary_data.pdf-17-BC141944
Genes (10): COL6A1, OPRL1, CCDC61, TSPEAR, AP2A1, LMTK3, ZNF579, EEF1A2, IZUMO1, FUZ

Column: gaaf046_supplementary_data.pdf-18-COL6A1
Genes (7): PDGFRA, CUL1, FAF1, BMPR1B, EXD3, CACNA1I, OSBPL3

Column: gaaf046_supplementary_data.pdf-19-LIPJ
Genes (8): CELF5, C19orf25, FBRSL1, TBC1D16, NFATC1, EEF1A2, GMPR, RASGRF1
